Paper: PMC8633270
Gene lists read by software from the paper's tables and supplementary files (Rummagene). Names were converted to human gene symbols, whatever the organism studied; row order is not kept.

Column: 13619_2021_Article_99.nxml--Gene
Caption: Total RNA was extracted using Trizol (Cat# RNAisoplus 9**1**)  Sequence of Primers used for Real Time PCRSOX2PDX1PAX4NGN3PPYINSNeuroD1mafAPAX6SOX9NKX6.1B2MTBP
Genes (10): B2M, INS, NKX6-1, PAX4, PAX6, PDX1, PPY, SOX2, SOX9, TBP
